Paper: PMC7759535
Source: Rummagene, which extracts columns of genes from supplementary tables. Genes are given as human symbols even where the study used another organism, and not in the table's order.

Column: CTM2-10-e258-s002.xlsx-List_of_common_probes-Unnamed_1
Caption: Supporting Information  Click here for additional data file
Genes (679): A1CF, ABCA8, ABCC3, ABCE1, ABCG2, ABHD3, ABHD5, ABI3BP, ACAA1, ACAA2, ACACB, ACADS, ACO2, ACOT11, ACOX1, ACP1, ACSL6, ACSS2, ACVRL1, ADAM12, ADAMTS12, ADAMTS2, ADH1B, ADH1C, ADTRP, AGT, AHCY, AHCYL2, AHNAK, AJUBA, AKAP19, AKR1B10, AKR1C1, AKR7A3, AMN, ANGPT2, ANGPTL1, ANK2, ANKRD9, ANLN, ANO10, ANO5, ANOS1, ANPEP, ANXA9, AOC1, APCDD1, APOBR, APPL2, AQP8, ARHGAP44, ARID3A, ARL14, ARRB1, ARRDC4, ASAP3, ASCL2, ASNS, ASPA, ATAD2, ATP11A, ATP2A3, AXIN2, AZGP1, B3GALT5, B3GNT6, B3GNT7, BACE2, BBIP1, BCAR3, BCAS1, BCHE, BCL2L15, BEST2, BEST4, BICD1, BLACAT1, BMAL2, BMP2, BRINP3, BTNL3, C11orf86, C1QTNF12, C1orf115, C1orf210, C2CD4A, C2orf72, C6orf136, C7, CA1, CA12, CA2, CA4, CA7, CADPS, CAPN13, CAPN5, CAPN9, CASP7, CCDC68, CCL23, CCL28, CCN4, CCNYL1, CD177, CD1D, CD36, CD44, CDC42SE2, CDC50B, CDH19, CDH3, CDHR2, CDHR5, CDK1, CDK4, CDK6, CDKL1, CDKN2B, CEACAM1, CEACAM7, CEBPB, CEL, CELSR3, CEMIP, CES2, CES3, CFB, CFD, CFI, CGN, CHGA, CHGB, CHI3L1, CHP1, CHP2, CHRDL1, CHST5, CIBAR1, CIDEB, CIDEC, CITED2, CKB, CKS2, CLCA4, CLDN1, CLDN2, CLDN23, CLIC5, CLMN, CLU, CMBL, CMSS1, CNNM2, CNNM4, CNTN3, COL10A1, COL11A1, COL12A1, COL1A1, COL1A2, COL4A1, COL5A1, COL5A2, CORO2A, CP, CPM, CPNE5, CPNE8, CPT2, CRACD, CSGALNACT1, CTHRC1, CTPS1, CWH43, CXCL1, CXCL11, CXCL12, CXCL2, CXCL3, CXCL6, CXCL8, CYP2C18, CYP4F12, CYP4X1, DACH1, DDX21, DEFB1, DENND2A, DGAT2, DHDDS, DHRS1, DHRS11, DHRS9, DIMT1, DIO2, DISP2, DMAC2L, DNAI4, DPEP1, DPF3, DPT, DSC2, DSCC1, DUSP14, E2F6, ECH1, ECHDC2, ECI2, ECRG4, ECT2, EDN3, EDNRA, EFHC2, EFNA5, EGFL6, EIF4E3, EIF5A2, ELOVL6, EMP1, ENC1, ENDOD1, ENPP3, ENTPD5, ENTREP2, EPB41L3, EPB41L4A, EPB41L4B, EPHB1, EPHX2, EPHX4, ETFDH, ETHE1, EXOSC3, EYA2, FABP6, FAM107A, FAM107B, FAM3D, FAP, FBLIM1, FCGBP, FGD4, FGFBP1, FGFR2, FHL1, FKBP1B, FLNB, FLVCR2, FMO5, FOXP2, FOXQ1, FRMD3, FTH1, FUCA1, FXYD1, FXYD3, FZD5, GALNT12, GALNT6, GART, GBA2, GBA3, GCG, GCNT2, GCNT3, GDF15, GDPD3, GGT6, GLTP, GNA11, GOLM1, GOT1, GPA33, GPAT3, GPD1L, GPR15LG, GPSM2, GPT, GRAMD2B, GREM2, GRHL1, GSTA1, GTF2IRD1, GUCA2A, GUCA2B, GZMB, H1-2, HECTD3, HELLS, HEPACAM2, HHLA2, HIGD1A, HILPDA, HJURP, HMGCS2, HOMER1, HOXD1, HPGD, HRCT1, HSD11B2, HSD17B2, IDH3A, IFITM1, IFITM3, IGH, IGSF9, IL1R2, IL6R, IMPA2, INHBA, IQGAP2, IRAG2, ISX, ITM2A, ITM2C, ITPKA, JAM2, KBTBD11, KCNIP4, KIAA0513, KIF13B, KIF16B, KIF1C, KIRREL1, KLB, KLF4, KLHL29, KLK1, KLK15, KPNA2, KRT20, KRT23, KRT6B, LAMA1, LARGE2, LARP6, LDHD, LDLRAD3, LEF1, LGALS2, LIFR, LIMA1, LIPH, LPAR1, LPCAT4, LRP8, LRRC19, LRRC66, LRRC75A, LRRC8E, LRRFIP2, LSM8, LYPD8, LZTS3, MACC1, MAL, MALL, MAMDC2, MAOA, MAOB, MAP3K20, MATCAP2, MBOAT1, MEP1B, MET, MGAT4A, MGLL, MIER3, MINDY1, MLXIP, MMP1, MMP12, MMP28, MMP3, MMP7, MOB3B, MOGAT2, MORC4, MPND, MS4A12, MSX1, MSX2, MT1E, MT1F, MT1G, MT1H, MT1HL1, MT1M, MT1X, MT2A, MUC12, MUC2, MUC4, MXD1, MXI1, MYC, MYO15B, MYO1A, MYO1C, MYORG, MYOT, MZT1, NAAA, NAP1L1, NAP1L2, NAT2, NDRG2, NEBL, NEDD4L, NEK2, NEU4, NFE2L3, NHERF1, NHSL1, NKD1, NKX2-3, NME1, NR1H4, NR3C2, NR5A2, NUF2, NUFIP1, NXPE1, NXPE4, OGN, OSBPL3, OSBPL7, P2RX4, P2RY1, PACC1, PADI2, PAG1, PAPSS2, PAQR5, PARM1, PCK1, PDCD2L, PDE3A, PDE7B, PDE9A, PDK4, PEX26, PGAP4, PGCKA1, PGM1, PHF19, PHLDA1, PHLPP2, PHYKPL, PID1, PIGR, PIGZ, PINK1, PITPNM3, PKIB, PLAAT2, PLAAT3, PLAC8, PLAU, PLCD1, PLCD3, PLCE1, PLCG2, PLCL2, PLEKHA7, PLP1, PLPP1, PMAIP1, PMEPA1, PNO1, POGLUT2, POLR1D, POLR1G, POU2AF1, PPARD, PPID, PPM1H, PPP2R3A, PRKACB, PRKAR2B, PRKCB, PROCR, PROX1, PRR5L, PRSS12, PSAT1, PSMA7, PTGDR, PTGER4, PTP4A1, PTPRH, PUS7, PXMP2, PYY, QPCT, RAB27A, RAD54B, RAE1, RAPGEFL1, RCAN2, RCL1, RCN1, REG3A, RELL1, RETSAT, RFC3, RHBDL2, RILP, RIPK2, RIPK3, RLIG1, RNF125, RNF43, RPS6KA1, RUNDC3B, S100A9, SACK1E, SAMD9, SCAMP2, SCARA5, SCG2, SCGN, SCIN, SCN7A, SCNN1B, SCNN1G, SELENBP1, SEMA4G, SEMA6A, SEMA6D, SFRP1, SGK1, SGK2, SHISA2, SHROOM3, SHROOM4, SI, SIAE, SIDT1, SIM2, SIPA1L2, SLC12A2, SLC13A2, SLC16A4, SLC16A9, SLC17A4, SLC1A1, SLC22A23, SLC22A3, SLC25A20, SLC25A23, SLC25A34, SLC26A2, SLC26A3, SLC2A13, SLC30A10, SLC35D1, SLC36A1, SLC39A10, SLC39A5, SLC41A2, SLC44A4, SLC4A4, SLC51B, SLC67A1, SLC6A6, SLC6A8, SLC9A1, SLC9A2, SLCO4A1, SMIM14, SMPD1, SMPDL3A, SNTB1, SNX24, SORBS2, SORD, SOX9, SPARC, SPIB, SPINK5, SPON1, SPP1, SPPL2A, SQOR, SRI, SRPX2, SST, ST6GALNAC1, ST6GALNAC6, STAP2, STC2, STMN2, STYK1, SULT1A1, SULT1A2, SULT1B1, TACSTD2, TAF1A, TCEA3, TCF21, TCFL5, TCN1, TEX11, TEX30, TFCP2L1, TGFBI, TGIF1, THRB, TIMP3, TINCR, TJP3, TLCD2, TLCD4, TMCC3, TMEM100, TMEM171, TMEM220, TMEM238L, TMEM37, TMEM54, TMEM61, TMEM72, TMPRSS2, TMPRSS3, TMT1A, TNFSF10, TNFSF15, TOP1MT, TOX, TP53I3, TP53INP2, TPH1, TPSG1, TPX2, TRAF5, TRANK1, TRIB3, TRIP13, TRPM4, TRPM6, TSPAN1, TSPAN5, TSPAN7, TST, TTC22, TTC38, TTLL6, TUBAL3, UBE2C, UBE2S, UBE2T, UGDH, UGGT2, UGP2, UGT2A3, UNC5C, UNC5CL, USP2, UTP4, VDR, VILL, VIPR1, VPS35L, VSIG2, VSNL1, VWA5A, WDR75, WIPF2, WNT2, WNT5A, WT1, XDH, ZBTB7C, ZG16, ZNF503, ZNF575, ZZEF1
